Paper: PMC10647813
Gene lists read by software from the paper's tables and supplementary files (Rummagene). Names were converted to human gene symbols, whatever the organism studied; row order is not kept.

Column: nutrients-15-04553.nxml--Inflammatory_Biomarkers
Caption: the inflammatory biomarkers, including the mean, median, and interquartile range (IQR), are presented in **Table 2**  Univariate statistics of inflammatory biomarkers among 267 participants from the UMass Vitamin D Study (UMVDS) 2006–2014CRP (mg/L) bInterleukin (IL)-1β cIL-2IL-4IL-5IL-6IL-7IL-8IL-10IL-12p70IL-13TNF-αGMCSFIFN-Υ
Genes (8): IL13, IL4, IL5, IL6, IL7, IL10, CSF2, IL2
